Paper: PMC3319017
Source: Rummagene, which extracts columns of genes from supplementary tables. Genes are given as human symbols even where the study used another organism, and not in the table's order.

Column: v1.xml-Table_1-Gene
Genes (48): ABCC11 ABCB5 ABCA13 ABCC5 ABCG2 ABCB11 ABCB7 TAP1 ABCB8 ABCD1 ABCA10 TAP2 ABCF3 ABCD2 ABCC6 ABCB9 ABCB1 CFTR ABCG5 ABCD3 ABCC12 ABCB6 ABCA1 ABCA12 ABCA9 ABCG4 ABCA4 ABCB10 ABCC1 ABCC9 ABCC4 ABCA7 ABCC2 ABCB4 ABCA8 ABCA6 ABCA5 ABCC3 ABCA2 ABCC8 ABCC10 ABCA3 ABCG8 ABCF1 ABCE1 ABCF2 ABCG1 ABCD4
